Paper: PMC12732258
Gene lists read by software from the paper's tables and supplementary files (Rummagene). Names were converted to human gene symbols, whatever the organism studied; row order is not kept.

Column: cells-14-01971.nxml-Table_1-Mechanisms_Regulation
Genes (8): ATF4 KLF6 SMAD2 STAT3 ALAS2 NLK LMO2 KLF1
